Paper: PMC12223945
Source: Rummagene, which extracts columns of genes from supplementary tables. Genes are given as human symbols even where the study used another organism, and not in the table's order.

Column: MRC-63-604.nxml-TABLE_1-Abbreviation
Genes (7): GYPE, PC, CTNNBL1, LPA, PCSK7, GYPA, NPL
